Paper: PMC12863718
Source: Rummagene, which extracts columns of genes from supplementary tables. Genes are given as human symbols even where the study used another organism, and not in the table's order.

Column: elife-89068.nxml-Table_8-Locus
Genes (19): AUTS2, FOS, XKR6, ERBB3, ZNF804A, ASH1L, IFNG, PPIL2, INS, TCOF1, LPP, LAMB1, PTPN22, GRB10, SH2B3, BANK1, RBFOX1, BAZ2B, FCGR2A
